Paper: PMC7710641
Gene lists read by software from the paper's tables and supplementary files (Rummagene). Names were converted to human gene symbols, whatever the organism studied; row order is not kept.

Column: mmc1.docx-0-Gene_ID
Caption: Multimedia component 1
Genes (18): SDC1 ZEB2 SNAI1 MMP2 CDH1 VCL MMP9 CTTN SDC4 SNAI2 GAPDH ITGB1 TLN1 CTNNB1 VIM COL1A1 TIMP2 FN1
